Paper: PMC3617656
Gene lists read by software from the paper's tables and supplementary files (Rummagene). Names were converted to human gene symbols, whatever the organism studied; row order is not kept.

Column: scipharm-2013-81-259.nxml--Formulation; scipharm-2013-81-259.nxml--Unnamed_0
Caption: The practical yield of different formulations is given in **Tab. 3**  Parameters evaluated and data obtained for ocular mucoadhesive microspheresCorneaF1F2F3F4F5F6F7F8
Genes (6): ATP5PF, F2, F3, F5, F7, F8
